Source: Rummagene, which extracts columns of genes from supplementary tables. Genes are given as human symbols even where the study used another organism, and not in the table's order.

Genes (6): GPT, GPT2, GOT2, GAPDH, GOT1, OGDH
Column: EMMM-15-e16951-s003.pdf-2-days
Caption: encoding the tRNALys, heteroplasmy level in muscle 80% ± 6 and clinically (Appendix Table **S1**)  Appendix S1  Click here for additional data file

Genes (6): OTC, ARG1, ASS1, ASL, PCK1, CPS1
Column: EMMM-15-e16951-s003.pdf-10-ALT1
Caption: encoding the tRNALys, heteroplasmy level in muscle 80% ± 6 and clinically (Appendix Table **S1**)  Appendix S1  Click here for additional data file

Paper: PMC10331581
